Paper: PMC3914867
Gene lists read by software from the paper's tables and supplementary files (Rummagene). Names were converted to human gene symbols, whatever the organism studied; row order is not kept.

Column: ehp.1306639.s001.508.pdf-32-ID
Caption: Click here for additional data file
Genes (6): C2, C3, C4A, C5, C6, ID1

Column: ehp.1306639.s001.508.pdf-41-ID
Caption: Click here for additional data file
Genes (5): C12orf57, C7, C9, ID1, SUPT20H
